Paper: PMC7363682
Source: Rummagene, which extracts columns of genes from supplementary tables. Genes are given as human symbols even where the study used another organism, and not in the table's order.

Column: 41467_2020_17324_MOESM5_ESM.xlsx-Sheet1-Supplementary_Table_2; 41467_2020_17324_MOESM4_ESM.xlsx-z-score-Supplementary_Data_1
Caption: RAD51 is readily detected on chromatin as nuclear foci in human osteosarcoma U**2**  Supplementary Data 2
Genes (470): CHAF1A, APEX2, SUV39H1, TRMT2A, CBX4, RTEL1, BARD1, POLDIP2, KLHL15, TICRR, NONO, SWAP70, DHX9, ABRAXAS1, UBR5, NPM3, MACROH2A2, PARG, FAN1, GATAD1, TRRAP, KDM5A, PRMT6, YWHAG, RFWD3, PNKP, HELQ, FANCL, ARID1B, XRCC6, PRIM1, PSMB2, NUCKS1, SUMO3, RBBP7, RFC5, DSCC1, ARFGAP2, USP34, NSMCE1, RAD21L1, ATAD5, MUS81, DCLRE1A, NUMA1, PARP2, RAD21, WDR75, CCDC71, YAP1, XRCC3, ERCC6, MCM10, ARID2, CDCA8, SMARCA1, SAP130, SSBP1, GINS4, FANCD2, TRAIP, YY1, NT5DC1, SMC1A, GRSF1, SF3B3, ARID1A, NEIL1, HERC2, G2E3, USP9X, ATRIP, PLK1, UBE2I, RNF40, DDB1, MCRS1, PUS7, SCAI, POLH, GINS2, USP7, TDP1, WAC, SAE1, CHD6, BOD1L1, DCAF8, FANCG, STAG2, UNG, H2AZ1, CDC45, DDX1, SELENOH, BLM, ATAD2B, MSH2, EXO1, RFC4, YTHDC2, USP14, HLTF, FANCI, SLX4, SMARCC2, TCEA1, SETX, WDR33, WRN, FIGNL1, GINS3, CHAF1B, ZMIZ2, THOC5, ERCC4, GC, RPA3, CHD3, TRIML2, UHRF1, SENP3, GPKOW, GTF2I, UCHL3, SIN3B, SMC1B, UGGT1, PRIMPOL, TRIP11, CDCA7, TLK2, RAD51D, VCP, FANCE, CMPK1, WRNIP1, CETN2, CBX2, ERCC3, FANCC, SMARCC1, INTS4, SETDB1, CUL4B, USP37, PDS5A, BRCC3, PDS5B, RNASEH2A, XPO1, SMARCAL1, SENP1, RFC3, MND1, USP5, TREX1, PPP1CC, POLE, SAP30, CHEK1, XRCC2, CHD1L, PSMA2, RBMX, PALB2, MAD2L2, NUP93, PBRM1, SMARCAD1, TOP3A, ZNF512, PRIM2, YLPM1, DYRK1A, CCDC59, TIPIN, CHTF8, SIRT1, NELFB, RCC2, FANCA, SUV39H2, REV3L, STAG1, UBR4, NIPBL, NDUFAF3, NUP155, ATRX, USP10, RTF1, USP22, RFC1, XPC, DNA2, SLF1, INO80C, NPM1, MCM5, CHD2, RBBP4, DCAF1, ZNF830, SPIDR, RNF8, DPF2, UBE2M, PARP1, ZC3H14, MCM6, RRM2, C1orf174, MCM4, MTA2, DDX17, KDM5B, CAND1, NBN, SHPRH, AURKB, RAD18, SMC3, MSH4, CENPC, MCM9, USP2, NSMCE2, KDM5C, CARM1, RSF1, ARIH2, CENPA, EHMT1, INTS2, POLE2, DMAP1, RAD54L, FUBP1, CBLB, CHD4, BABAM1, BRIP1, CBX3, TRIM33, POLN, SWI5, HDAC8, FANCM, FTO, XIAP, DDX3X, RIF1, RNF213, LRATD2, CDC73, CHD5, CDYL, PIAS1, ZNF280B, ZMYM1, CHTF18, RAD52, POLA1, XRCC5, POLQ, GTSE1, PRKDC, EXOSC9, SENP6, FBH1, PPP1CA, HELLS, MRE11, UBR7, BABAM2, TOP1, MTREX, RBBP8, POLB, DDX47, RNF20, KDM3A, LIG4, APEX1, COPS6, CREBBP, RAD51C, ATM, MTA1, MIS12, POLE4, SLC25A6, RECQL5, SDHB, UIMC1, PRPF8, RNF169, ERCC5, DDX21, MDC1, MSH6, ACTR5, EXOSC8, RAD1, MMS22L, GTF2H2, GATAD2B, LIG3, INCENP, TIMELESS, EHMT2, UCHL1, NSMCE4A, MCM8, PPP4C, FEN1, KHSRP, DCUN1D1, SMARCA2, FANCB, SPRTN, MCM2, WDR36, RFC2, PMS1, CLSPN, DTL, WDHD1, LEO1, RECQL, ZNF280C, ATAD2, USP11, ZFYVE26, RUVBL2, SGO1, TONSL, RAD54B, SNU13, SMC4, RAD23B, RAD50, POLD4, RNASEH2C, FANCF, MACROH2A1, CHCHD3, PIAS2, USP28, POLA2, MSH3, GPATCH8, ESCO2, ALKBH2, PCLAF, BAZ1B, GINS1, MAU2, TBL1XR1, SSRP1, ZRANB3, RPA2, TAF4, PAXIP1, TCERG1, TARDBP, DNMT1, SFPQ, PMS2, POLD2, GTF2H1, RAD54L2, BEND3, CTR9, HP1BP3, WAPL, MCM7, KDM1A, PHF8, POLD3, MLH1, TOPBP1, UBE2N, RAD51B, ARL6IP6, TRIM24, PIAS3, TOP2A, CDYL2, UBE2T, ERCC2, SMARCA5, KDM2A, API5, RAD51, ACTL6A, MED12, NAT10, FAM111A, USP1, MORF4L2, ATR, USP39, RUVBL1, HDAC2, PPP4R2, RNASEH2B, ASCC3, UBE2V2, ARL2, LIG1, MCMBP, SLF2, HEATR1, PHF10, POU2F2, RAD9A, KDM3B, RAD51AP1, CDCA5, CWC22, TRIM28, POLE3, MAEA, SMCHD1, MCM3, TOX4, ERCC1, NASP, YJU2, POLD1, COPS5, ATAD1, PHIP, POLI, PCNA, PAF1, DDX5, HUWE1, TP53BP1, SMC5, AHCTF1, SMARCD1, HSPA5, BRCA1, REV1, DNMT3B, MTOR, WIZ, ABL1, YWHAQ, SMC6, BRCA2, RNF168, RNF149, BCCIP, RPA1, BACH1, PIAS4, CCAR2, UCHL5, HUS1, ZBTB33, MCPH1, XRCC1, TLK1, PSMA6, SUPT16H, DDB2
